Source: Rummagene, which extracts columns of genes from supplementary tables. Genes are given as human symbols even where the study used another organism, and not in the table's order.

Genes (10): ARHGAP42 DAOA FOXA1 NRXN1 PBX1 PRR16 RGS22 TMPRSS11A TMPRSS15 WWTR1
Column: ncomms12166-s3.xlsx-MPP_MA9_vs_nonMPP_MA9_Bulk-Unnamed_57
Caption: Supplementary Data 2Differential ATAC-seq peaks in bulk leukemia cells based on leukemia cell-of-origin Presence of ChIP-seq peak (H3K4me1 and/or H3K27ac) in mouse and human normal and leukemia cells are shown as shaded boxes. Human (hg19) genomic coordinates corresponding to differential peaks are shown

Genes (5): COQ2 DUSP29 LRMDA MRPS30 NOL4
Column: ncomms12166-s3.xlsx-CMP_MA9_vs_nonCMP_MA9_Bulk-Unnamed_57

Genes (66): ASAP2 ATPSCKMT BACH2 BCL11B CABLES1 CACNA2D1 CAPN3 CD47 CDK6 CDYL CIMAP2 CTTNBP2NL DDX21 DPY19L4 DTWD1 FRRS1 FSCN1 FZD7 GALNTL6 GASK1B GRAMD1B H4C11 HSPH1 IL34 IMPG1 INAVA ITGB4 KIF16B KLHL35 LIMCH1 MAP3K19 MCTP2 METTL14 MGST2 MRPS27 MYH2 MYO1D NCALD NFIB NUBPL PALM2AKAP2 PBX1 PCSK6 PRDM1 PRR5L PRSS2 RASA2 RETREG1 RGSL1 SCN3A SELENBP1 SIX1 SLC14A2 SRPK2 ST6GALNAC5 STK33 TAP2 TBC1D22A TCF4 TESC TMEM242 TSN YWHAQ ZFAND4 ZFP42 ZNF844
Column: ncomms12166-s3.xlsx-GMP_MA9_vs_nonGMP_MA9_Bulk-Unnamed_57

Paper: PMC4942573
